Source: Rummagene, which extracts columns of genes from supplementary tables. Genes are given as human symbols even where the study used another organism, and not in the table's order.

Genes (699): FIBP, PTPRK, HOXA11, TRIM24, BCL6, ACVR1, MYB, ABI1, NUMA1, GNA11, MUTYH, TRIM2, TPM4, ZNF521, CBL, BTK, KMT2A, PALB2, KDM5C, FANCE, LHFPL6, FNBP1, ARID1B, SLC45A3, ELF4, THRA, KMT2D, IRF4, CD209, AKT2, BMP5, TNK1, CHD7, ABL1, AFF3, PRCC, FOXO4, ZNRF3, BRIP1, TG, TBX3, ALK, MTCP1, SYK, KDSR, KRAS, CLP1, PRPF4, LMO2, MECOM, BMPR1A, SH3GL1, ACSL3, TAF1, STAG1, NUP214, YOD1, PIK3CA, XPO1, GPC3, CSF1R, MAF, PAX7, EBP, WRN, DAXX, SIRPA, FGFR4, IL21R, KLF6, BCOR, EPHA7, TET1, MDM2, CA4, MSH2, MYOD1, PAX5, RABEP1, FLNA, SFRP4, SKI, CHD4, PDGFRA, AK2, SGK1, ARC, CLIP1, KLK2, DDR2, SUZ12, BUB1, TMEM127, GATA2, FLT4, CUX1, PLAG1, NOTCH2, SF3B1, SS18L1, FH, AMER1, CAMTA1, BRCA1, GAS7, CACNA1D, CSMD3, FAM135B, PTPRT, FGFR1, DNM2, CTNND1, RECQL4, RCC2, POLE, PER1, CHST1, GC, CREBBP, STIL, LAT, LCK, SH2B3, WNK2, DDB2, TFPT, ATRX, MAML2, ELN, MET, ATIC, PRKACA, ZNF3, P2RY8, BRD3, CNTNAP2, C7, MLF1, TAT, WT1, MRTFA, MSN, TEC, NRG1, ASXL2, COL2A1, ETNK1, SPEN, HEY1, SUFU, SEPTIN5, SND1, GPHN, MYC, ARNT, SHTN1, BRCA2, PREX2, CCNB1IP1, ESR1, DCC, COL3A1, MLLT3, STAT5B, CNBD1, MLLT10, PRRX1, PARG, CD2, RGS7, RHO, PDCD1, RNF43, CCR7, CCND2, IRS4, OTC, ITGAV, STAT3, LEF1, H3C2, MUC1, EPS15, SMAD2, RUNX1, NCOA2, AIP, SSX1, KMT2C, PTPN6, GOPC, SETBP1, EPHA3, FAT4, BIRC6, MAP3K13, CA2, DGCR8, ATR, ERCC4, APOB, RAD21, ETV4, ZNF331, KAT6B, HOXA1, TF, PIM1, FANCA, EZR, PAX8, SMARCD1, CBLC, TAF15, ASPSCR1, ACSL6, ALB, MED12, TNC, CDH17, RAC1, STAG2, F3, PRDM2, FLCN, POT1, ALDH2, JUN, NCOA1, CLTCL1, CDC7, HIF1A, TCEA1, BCR, EED, PLCG1, TP53, SOX2, MPL, SMO, HSP90AB1, TP63, ELL, TAL1, FLI1, FUBP1, ZNF429, KIAA1549, TBL1XR1, WWP2, UBR5, POLQ, AFF4, TERT, ETV6, GNAS, IL7R, CDK12, JAK3, DCTN1, RIN2, MAP3K1, PCM1, SMARCA4, HSP90AA1, RBM10, CSF1, TPR, CDC73, BAP1, LARP4, EIF3E, HLF, CR1, PRKAR1A, CIC, FCGR2B, HLA-A, CNTRL, PRDM16, MYCL, ERBB3, GATA3, CREB3, MB21D2, KL, SRC, STRN, TCF7L2, GOLGA5, JAK1, RARA, CHST11, C5, BCL9L, DCAF12, EGF, NBEA, CS, NTHL1, AR, RMI2, POLG, NUTM2B, MYH1, ZEB1, NT5C2, EXT2, VAV1, BCL11B, CDH11, ERCC2, PTPRB, ARID2, DRG1, EPAS1, BRAF, FANCC, NFIB, RUNX1T1, NF1, CRTC3, FGFR2, CCDC6, XPC, LCP1, NUTM2A, POU2AF1, SMARCB1, LASP1, FOXL2, COA1, PML, BCORL1, PWWP2A, ATF1, CRLF2, BARD1, CRNKL1, NFKBIE, HOXC13, DCT, MB, ZFHX3, SF1, MAP2, DCAF12L2, RECQL, HR, FAT1, ZRSR2, ARAF, F5, NSD1, HOXA9, FEN1, GRM3, NBN, FBXW7, LMO1, CTCF, IL2, BUB1B, NDRG1, DDX6, AMT, DDX1, SRSF3, POU5F1, PMS2, CARD11, ANK1, CREB3L1, GRIN2A, PDGFB, FIP1L1, PDGFRB, RAD51B, PDE4DIP, ABL2, ATP2B3, WAS, ATP1A1, PRPF40B, ERG, NUP98, ACVR2A, TCF3, PRDM1, WIF1, RAP1GDS1, CHD2, CREB3L2, PPFIBP1, PSD, SI, CA1, LMNA, ZNF384, MGA, SBDS, ETV5, LRP1, TCF12, TFE3, MUC16, HNF1A, CD74, APC, ZMYM3, FANCD2, ERBB2, GK, LZTR1, A1CF, MED1, KDM5A, NOTCH1, TH, EBF1, FOXO3, NPM1, SP6, KIT, IL6ST, KNSTRN, NONO, CDH1, ROS1, EP300, THRAP3, SMARCE1, CALR, CSF3, MN1, FANCG, CEP89, HOXA13, DDX10, TFEB, RB1, ATM, AKT1, USP8, RHOA, F12, RCE1, ISX, SPECC1, BCL2, NFKB2, CD28, IDH2, PTPRC, EXT1, RD3, EML4, NTRK3, TSHR, FAM47C, TK1, PICALM, HIP1, CCR4, STK11, DNAJB1, RP1, OXR1, HMGA1, C3, TRIM3, MALT1, SEPTIN6, PAX3, ARHGAP5, PPARG, MLH1, ARHGEF12, NTRK1, TFG, NCKIPSD, RSF1, AFF1, SALL4, PPM1D, CCNC, JAZF1, MLLT1, QKI, NUTM1, MTA1, SMC1A, ERC1, CDH10, FBL, NCOA4, EGFR, RET, NCOR1, ASXL1, CDK4, LARP4B, PIK3CB, SETD2, USP6, PRKCB, ELF3, TBP, FKBP9, PPP2R1A, FAH, CYSLTR2, TGFBR2, PABPC1, TBXT, FST, CNOT3, ZNF479, CTNND2, BCL9, NIN, CUL3, DICER1, NR4A3, GMPS, STAT6, CRTC1, SRGAP3, PTPN13, PF4, CCND1, MMUT, PHOX2B, CTNNA2, RGPD3, CYLD, LPP, TFRC, BRD4, CIITA, KNL1, C6, CARS1, MLLT6, ECT2L, MYH9, MITF, DDX5, ERBB4, KIF5B, KDR, SS18, KLF4, RANBP2, TENT5C, FOXA1, ERCC3, SEPTIN9, WWTR1, NFATC2, KDM6A, IKBKB, ARHGAP26, UBP1, FHIT, TRAF7, F7, CD79B, ITK, CHEK2, TLX1, IST1, NSD3, TRIM33, EN1, CBFA2T3, TOP1, AKAP9, GATA1, MYO5A, ZNF19, HRAS, HOOK3, AXIN1, FAM131B, NKX2-1, SP8, BCLAF1, LRIG3, NAB2, SMAD3, PDE4D, EZH2, KEAP1, RLF, SDC4, CBLB, PRF1, CP, HNRNPA2B1, TRIP11, FBLN2, NFE2, KAT7, FBXO11, PTCH1, RALGDS, OLIG2, BCL3, PTK6, CTNNB1, EWSR1, TMPRSS2, FUS, RAF1, COL1A1, CANT1, PBRM1, ROBO2, CLTC, NCOR2, FOXP1, IDH1, MUC4, PC, TNN, FCRL4, ETV1, ECT2, HOXD13, MAP2K2, LSM14A, BCL2L1, MSH6, TBL1X, HIC2, PTPN11, TET2, TNFAIP3, AXIN2, MDM4, LIFR, KAT6A, IKZF1, ZBTB16, FGFR3, CEBPA, MYCN, LRP1B, AK3, BLM, RNF213, SPOP, DNMT3A, FAT3, F2, PIK3R1, BCL2L12, RBM15, FLT3, MAFB, WDCP, APOBEC3B, ARHGEF1, MYH11, CREB1, ARID1A, DROSHA, TRRAP, SLC34A2, TSC2, JAK2, CSF3R, ZCCHC8, AFDN, ACKR3, TRIM27, TSC1, SDHA, GLI1, KTN1, FES, RPN1, KCNJ5, TLX3, NF2, MSI2, PTPN1, MEN1, UTY, ERCC5, NSD2, MTOR, POLD1, SP1, CDKN2A, TCF7, IK, BCL11A
Column: 41525_2021_229_MOESM2_ESM.xlsx-Supplementary_Data_1i-Unnamed_18
Caption: Table **1**  Supplementary Data 1

Genes (818): AKT1, FANCC, MUC16, BCL3, ATIC, SEPTIN9, MYCN, MB, AKT3, TCF3, MTCP1, VHL, EP300, MYO5A, RNF43, BUB1B, RPN1, CCNE1, TBX3, TRIM2, CDK4, CER1, MTOR, CSF3R, SHTN1, NF2, DCAF12, RD3, FBXW7, CDX2, FOXA1, HLA-A, GOPC, AXIN2, BCL6, CDC6, DCC, KDM5C, PTPN6, SUZ12, SALL4, FLCN, H3C2, NFE2, NCKIPSD, EWSR1, AK2, KDM6A, TET1, EZR, BCL10, ABL1, SMAD4, AIP, IL6, CRTC1, PRKAR1A, TCL1A, RCE1, ATP2B3, ALB, LIFR, TNK1, ABL2, EIF1AX, HNRNPA2B1, ACVR1, FHIT, ID1, CS, BIRC3, KIT, RHOA, APOBEC3B, PRDM2, ZEB1, RNF4, ELL, PRCC, MAF, PARG, CLTC, KDR, ERBB4, NACA, PDGFB, A1CF, NTRK1, AR, KLK2, BCL2L12, DDX6, DDX10, ERG, PTPRB, F12, POU5F1, CHCHD7, BRD3, LMNA, IL21R, FANCA, CDC73, ALK, TFRC, FOXO4, GNAS, DNM2, KDM5A, CHD4, MALT1, FNBP1, H3-3A, VTI1A, FST, MEN1, CSMD3, ZNF429, CRTC3, MB21D2, TAT, GRM3, PC, DNAJB1, FANCD2, FBXO11, NRG1, CCND2, TAL1, PIK3R1, ACSL6, FLT4, GC, CREBBP, TERT, MET, EIF1, ERBB2, RPL10, CHD2, CD209, HEY1, APC, CCNB1, CBLB, CDKN2C, TRIM27, GPHN, CREB3L1, ZNF3, CHIC2, CYP2C8, JUN, ACVR2A, KDSR, PIK3CA, CD79B, DRG1, MAP2K2, NCOA4, TRAF7, NIN, MLF1, TET2, RP1, SRC, RGPD3, NBN, RSPO3, C6, MAP3K1, CREB3, SSX1, SDHAF2, NDRG1, CARD11, CRLF2, AKAP9, ZNF384, FUS, CSF1, BUB1, PDCD1LG2, ARID1B, TPM3, CASP8, ARNT, BIRC6, PAX5, HERPUD1, U2AF1, PRKACA, KCNJ5, TBXT, DROSHA, FKBP9, FBL, BCOR, SDHA, SETBP1, FLNA, SRGAP3, MAPK1, MECOM, ACKR3, RGS7, WWTR1, SLC45A3, KMT2C, SH3GL1, RABEP1, EPHA7, LSM14A, FLT3, SH2B3, RHOH, ECT2L, PRPF4, PIERCE2, FANCE, NFE2L2, RMI2, SDHC, ZNF19, NAB2, QKI, FANCG, NFKBIE, ETNK1, AK1, FOXP1, ATF1, COL3A1, LIF, MYH1, FGFR2, SOX2, CIITA, CCNC, ASPSCR1, WWP2, POLD1, TBL1X, HOXC11, FAM135B, AKT2, TOP1, FSTL3, FH, FUBP1, TCEA1, PBRM1, SMC1A, BCL11B, CTNNB1, KL, NRAS, MNX1, FIP1L1, DNMT3A, PLCG1, TPR, SBDS, CREB1, FGFR4, BTG1, RAD21, OTC, CD2, PALB2, TBP, IDH2, RECQL4, IRF4, ABI1, UBP1, MSN, AFF1, LASP1, LRP1B, YWHAE, NTRK3, SETD2, STAT3, TCF12, MTA1, RAN, SPOP, TNFAIP3, ZBTB1, SMARCE1, KAT7, HOXA13, CTNND1, CD74, FOXO1, PRF1, TG, CHST1, COL1A1, MUTYH, KLF6, ETV6, DCD, STK11, CARS1, CACNA1D, FIBP, FCGR2B, SFPQ, UBR5, TAF15, RNF2, APOB, FGFR3, STAT6, FES, STAG2, IKZF1, IL7, HOOK3, STRN, CIC, THRA, IRS4, RBM10, ELF3, DAXX, TNN, KRAS, RANBP2, PTPN13, BTK, MLLT6, AXIN1, CDKN1B, SP1, HLF, MGA, LEF1, REL, CA1, C3, TNF, PTEN, PCM1, ZFHX3, FEV, FGFR1, BCLAF1, CDH10, ZMYM3, AMT, BARD1, ESR1, PAX3, DGCR8, GATA1, ZNF479, FEN1, LZTR1, DDX5, GATA3, BRCA2, LAT, NSD2, KNL1, MT3, CD274, GOLGA5, CHST11, LMO2, CCR4, CXCR4, KIAA1549, HRAS, PER1, EPS15, PPP2R1A, STIL, MYH11, HOXD13, RLF, EN1, USP6, BCL2L1, HIC2, KTN1, JAK1, FOXO3, LHFPL6, MPL, RB1, GNA11, CBL, PLAG1, C7, KIF5B, SDC4, PRDM16, ZRSR2, PTCH1, ERCC4, SYK, EML4, ERC1, SI, DDX3X, CCR7, IDH1, GMPS, FAM131B, CA2, MN1, SPEN, CDH1, PHF6, ASXL1, XPA, BRD4, SS18L1, WDCP, NUTM2B, AMER1, RAD51B, SFRP4, TSC2, MUC1, PMS1, DCAF12L2, CDH17, RARA, WT1, BRCA1, JAZF1, SND1, FAT3, MITF, TNFRSF14, ARID1A, FAH, CBFA2T3, CLTCL1, TEC, DDX1, FOXL2, POLE, MAFB, F5, RAD51, PDE4D, PIM1, FCRL4, SUFU, EXT1, NCOR2, HOXA11, ARHGEF12, RALGDS, ZBTB16, SLC34A2, CUL3, RET, HIP1, STAT5B, PDGFRB, H3-3B, HMGN2, MDM2, SEPTIN5, PDC, LCK, MLLT3, CUX1, ERCC3, AK3, FAT1, EBF1, LMO1, FOXR1, GNAQ, CREB3L2, AFDN, SRSF3, HSP90AB1, LRP1, TSC1, NSD1, CD79A, CR1, NUTM2A, NUTM1, BCL7A, PAFAH1B2, CYLD, ARHGAP26, UTY, ECT2, RECQL, TNC, ZNF331, DCTN1, PPP6C, PHOX2B, NKX2-1, HSP90AA1, CD27, SDHB, ZNF521, CSF1R, RDM1, AFF3, PTPRK, F7, TRIM24, CCND1, NOTCH1, NR4A3, CCNB1IP1, TK1, ATM, BLM, GATA2, TLX1, OXR1, TNFRSF17, CLIP1, SP9, FLI1, PTPRC, RPL5, MYOD1, PRRX1, CDK6, EGF, ISX, MYD88, WRN, PMS2, SET, NONO, TPM4, ROBO2, LSM1, NPM1, MYC, TBL1XR1, SPECC1, ITK, COA1, ROS1, SMARCD1, SF1, DDB2, SSX2, CCDC6, WNK2, CTNND2, PICALM, PCBP1, MAML2, HOXD1, HNF1A, MSI2, TP63, LCP1, SOCS1, ASXL2, XPO1, RIN2, TMEM127, PDE4DIP, ATRX, SMARCA4, CTCF, MAL, TCF7L2, CANT1, PREX2, MT2A, FBLN2, BCR, CDKN1A, EPHA3, SKI, CTNNA2, OLIG2, IL2, TLX3, SGK1, CAMTA1, PSD, BMP5, POU2AF1, NBEA, TFG, POLG, MAX, HOXA1, LARP4B, CEP89, BCORL1, PBX1, KLF4, TF, TRIM33, CBLC, ARAF, CDK1, TAF1, TSHR, GK, CDK12, CALR, PIK3CB, EGFR, CDC7, TGFBR2, RUNX1T1, PRKCB, FAT4, LPP, SIRPA, DUX4, PRPF40B, IL21, GLI1, FAS, BCL2, EXT2, CEBPA, PPM1D, LYL1, MLLT11, CHD7, ELK4, CEP43, RNF213, WIF1, STAG1, HR, NFKB2, TRIP11, CBFB, PPARG, ATR, CHEK2, NF1, PRDM1, PTPN11, F3, ARHGAP5, RSPO2, ALDH2, LARP4, SSX4, EZH2, ZNF2, PAX8, SMAD2, CD7, KEAP1, MRTFA, BCL11A, HMGA1, ARC, CCND3, WAS, AFF4, PWWP2A, USP8, EBP, GRIN2A, ETV5, NCOR1, RHO, S100A7, SP6, ELF4, ETV4, MLH1, MED1, ZCCHC8, RAC1, JAK2, ELN, JAK3, LRIG3, BAP1, GPC3, PTK6, NTHL1, BCL9, MSH6, ERBB3, EED, TP53, POT1, PDCD1, RUNX1, CRNKL1, TENT5C, PPFIBP1, HOXC13, KMT2D, CA4, ETV1, MAP3K13, IL6ST, COL2A1, SP8, MSH2, YOD1, IK, C5, PDGFRA, PTPN1, DCT, MAP2K1, KMT2A, NCOA2, RSF1, SRSF2, BMPR1A, KAT6A, MED12, SS18, GAS7, SMO, BCL9L, CNTRL, EIF4A2, ATP1A1, CYSLTR2, TMPRSS2, PML, TCF7, EPAS1, MAP2K4, CDH11, VAV1, MMUT, DDR2, NUP214, TAL2, PSIP1, SDHD, NOTCH2, NT5C2, ERCC2, TRIM3, P2RY8, PABPC1, TRRAP, NUP98, MLLT10, SMARCB1, HIF1A, MYH9, NFIB, ANK1, RAF1, PF4, NT5C, DICER1, RCC2, PAX7, MAP2, CNTNAP2, F2, EIF3E, ACSL3, CD28, HMGA2, ZNRF3, RAP1GDS1, ARID2, TFPT, CDKN2A, NUMA1, NSD3, ERCC5, TCP1, THRAP3, HOXD11, POLQ, PTPRT, DDIT3, NFATC2, BRAF, DEK, XPC, TFE3, CNOT3, MUC4, RBM15, TH, SMAD3, NCOA1, SF3B1, FAM47C, KNSTRN, MLLT1, MYB, IL7R, MDM4, CNBD1, CP, TFEB, BRIP1, ARHGEF1, IKBKB, SEPTIN6, ID2, RPL22, KAT6B, ITGAV, IST1
Column: 41525_2021_229_MOESM2_ESM.xlsx-Supplementary_Data_1j-Unnamed_3
Caption: Table **1**  Supplementary Data 1

Genes (773): DDX1, PAX3, PPP2R1A, RNF4, HOXD11, MB21D2, GLI1, U2AF1, S100A7, KTN1, PSIP1, TAT, FLNA, TMPRSS2, PIK3R1, CREB3L1, F12, ATF1, NFKB2, MLH1, AR, SF3B1, CCND1, CD274, FOXO1, KRAS, EZR, RUNX1, SMAD4, PRDM1, FANCE, AKT3, ABI1, RPN1, PLCG1, CBLB, VHL, MNX1, IL21R, ATIC, ID1, FNBP1, PIK3CA, REL, IDH2, RB1, MAP2K1, TSHR, TAF1, SUZ12, POLG, CS, AKAP9, SGK1, VAV1, HLA-A, MITF, TRAF7, FCGR2B, BRAF, LAT, CCR7, ZNF384, CEP43, RP1, HOXA9, TOP1, DICER1, TNN, FANCA, BCL11B, TBXT, NBN, WRN, CEBPA, EBF1, PRPF40B, H4C9, SP9, H3-3B, TCF3, XPC, MAML2, H3C2, CTNNB1, SUFU, ZNF521, PHOX2B, AKT1, MAF, RBM15, BRIP1, RECQL, NFE2L2, EML4, CBLC, ZNF2, BLM, ITGAV, PRRX1, RET, CBFA2T3, DDX6, XPA, FGFR2, CLIP1, NUMA1, PAX5, CDK12, KAT6B, TET2, SF1, CP, CD74, HOXD1, THRAP3, TRIM33, MEN1, MED1, SFPQ, KAT7, KDSR, LIFR, RIN2, PF4, ERG, KNL1, IL7, USP8, CDKN1A, WNK2, ETV6, UBR5, ETV4, PTPRB, IL6, BTK, LARP4, NUTM1, NCOA1, BRCA2, TAF15, FCRL4, TCF12, MAP2K4, EBP, PAX8, SMC1A, CAMTA1, CDH17, ZMYM3, SEPTIN6, CRNKL1, APOBEC3B, ALB, RAD51B, PPFIBP1, HSP90AA1, FH, F7, STAG1, CARD11, FEN1, IL6ST, BCL6, BIRC6, ATP1A1, NT5C2, EGF, CLP1, RECQL4, ZBTB16, KIF5B, NOTCH1, NCKIPSD, ID3, MET, BCL3, PTK6, LYL1, ERCC3, C5, CCND3, CDKN2C, CEP89, SMAD3, HIC2, CYP2C8, PAX7, TCF7L2, MGA, SDHB, NPM1, NAB2, STAT6, HOXC11, IKBKB, CTNND1, PBX1, ATRX, B2M, TFRC, TNK1, BRD3, CASP8, GNA11, FST, ETV5, TGFBR2, RARA, GMPS, SDHA, CIITA, PRKCB, SIRPA, CD79B, TET1, FOXL2, AK1, CREB3L2, EED, COL3A1, WWTR1, BMPR1A, SMARCA4, CD27, TK1, TRRAP, DRG1, ARID1B, AFF3, SND1, TFPT, DDB2, TEC, ANK1, RGPD3, FIP1L1, LMNA, TFEB, LSM1, MYB, ERC1, CA1, ASXL1, FGFR4, NIN, ERCC2, RHOH, PRKACA, RAP1GDS1, CDC7, LIF, CSF3, CRTC1, PDE4D, PTCH1, SDC4, ATP2B3, KLF4, FAH, ARID1A, COL2A1, GOLGA5, GATA2, TNFRSF14, HMGA2, RCC2, FBXO11, PDCD1, HR, ARHGEF1, HOXD13, PPP6C, BUB1B, MUC16, XPO1, RCE1, AK2, HIF1A, AMER1, PRCC, HOXA11, BAP1, P2RY8, KIAA1549, RAN, DCC, CRTC3, MYOD1, GK, CNTRL, TG, SKI, SHTN1, TPM3, TRIM27, FBXW7, RABEP1, POT1, SSX1, AKT2, MLLT1, LRIG3, HNF1A, CSF1, PDGFRB, DNM2, GC, RDM1, PREX2, SS18L1, CCR4, TAL2, TRIM24, BARD1, NUTM2B, SPEN, ARHGAP5, BCL2L1, ARHGAP26, KDM5A, ERCC5, PALB2, IST1, TERT, EPS15, NONO, ELL, MAL, NSD1, ZNF479, SET, UTY, ELF4, PTPRK, THRA, KMT2D, OTC, LHFPL6, KMT2C, NCOR1, FLCN, CBFB, HERPUD1, CREB3, FOXO4, GATA1, JAK3, MTCP1, STRN, PSD, AK3, JAK2, TCL1A, SS18, BCL7A, ECT2L, EP300, SI, TLX1, MLF1, FUBP1, POU2AF1, RANBP2, ELK4, ARNT, POLE, ZNF429, FBL, KL, DDX10, SH3GL1, RALGDS, TPR, CHD7, MRTFA, CNBD1, PPM1D, DDR2, HNRNPA2B1, GAS7, TAL1, CSF1R, FOXO3, DCD, CDK1, CTNNA2, ZNF19, IDH1, ALDH2, CCNB1, KMT2A, HOXA1, TFE3, TBX3, EWSR1, TNC, SRGAP3, FGFR1, SP6, TBL1XR1, ETV1, STK11, DCAF12L2, LASP1, POLQ, PDGFRA, IKZF1, CHST11, CR1, NF2, MAP3K1, FUS, AFF4, PIM1, CTCF, PTPN11, NCOR2, ZCCHC8, BCL10, FEV, GRIN2A, RLF, SFRP4, FIBP, NSD2, PRF1, MPL, WAS, CRLF2, BCL11A, ERBB4, C2, GNAS, GRM3, KEAP1, SDHC, GPHN, MYH11, FOXP1, MB, CDC73, SLC45A3, MYH9, PMS2, MTA1, PTPRC, PRKAR1A, NF1, PTPN1, CCNE1, PBRM1, SETBP1, FAS, WDCP, LCP1, FANCF, HSP90AB1, TCP1, ZFHX3, KDM6A, QKI, NUTM2A, MYD88, BRCA1, POLD1, NR4A3, AFF1, LPP, CDK6, ATM, PTEN, MLLT6, ROBO2, ACVR1, SH2B3, EXT2, PMS1, CACNA1D, NKX2-1, NUP98, TBL1X, PER1, SPECC1, SALL4, CCNB1IP1, NFKBIE, ARAF, RPL10, MTOR, SSX4, RGS7, FLI1, SMAD2, KLF6, RPL5, CHD2, CHIC2, DDX3X, DROSHA, WWP2, ITK, PARG, C7, OXR1, ARHGEF12, VTI1A, EXT1, NT5C, BCL9L, DCAF12, PTPN13, SEPTIN9, ALK, LZTR1, FLT3, ZNRF3, RUNX1T1, TRIM3, PDE4DIP, BCOR, FOXR1, ELN, SPOP, SMARCE1, ACSL3, RD3, BRD4, TMEM127, PAFAH1B2, KLK2, PLAG1, CUL3, MAP2K2, SLC34A2, FANCG, MUC1, JAK1, RPL22, ATR, MAP3K13, ECT2, RHO, STAG2, RSF1, TCF7, CYLD, ERBB2, MSH6, JAZF1, CDKN1B, TNF, CHST1, NSD3, CSF3R, BIRC3, ACVR2A, TRIM2, CNBP, KAT6A, SRSF2, TSC2, USP6, CDX2, BCL2L12, NFIB, SMARCD1, CCND2, MYO5A, ZEB1, AXIN2, NFATC2, AXIN1, KDM5C, SMARCB1, CCDC6, LRP1, CHD4, UBP1, CDC6, MALT1, SRC, KDR, BCL9, A1CF, PRDM2, CHEK2, ACSL6, EPHA3, NUP214, ABL1, ZBTB1, MSH2, TNFRSF17, NRG1, MED12, MMUT, IRF4, CIC, SMO, EPHA7, PIK3CB, LRP1B, MAP2, ISX, EGFR, TP53, LARP4B, PPARG, CSMD3, CA4, ERBB3, EZH2, TP63, FAT1, EIF1AX, C3, CARS1, TSC1, NRAS, F5, HOXC13, TRIP11, APC, RNF43, TFG, DAXX, TBP, NOTCH2, TH, ESR1, CER1, BUB1, C6, ABL2, ASPSCR1, LEF1, AMT, MAPK1, FOXA1, FAM131B, MDM2, NTRK1, FLT4, NCOA2, PTPRT, OMD, NCOA4, NTRK3, CREBBP, PDCD1LG2, TCEA1, PRDM16, DNMT3A, CBL, COA4, MECOM, KIT, RHOA, CA2, CD79A, ELF3, RNF213, PHF6, RAF1, CDH11, MAX, MYH1, STAT3, IK, DNAJB1, PCBP1, SDHAF2, GATA3, FAT4, APOB, NFE2, SETD2, PC, SEPTIN5, FGFR3, GOPC, CNTNAP2, PIERCE2, CD209, AIP, FAT3, SP8, TLX3, NBEA, ID2, FKBP9, RSPO3, HOXA13, MAFB, MUC4, SOX2, ARID2, CLTC, CDH10, CDH1, DGCR8, PCM1, COL1A1, WT1, FANCD2, FES, BCLAF1, CTNND2, CD7, ASXL2, DCTN1, FAM135B, EIF4A2, MYCL, FBLN2, NDRG1, SP1, CDKN2A, ERCC4, PABPC1, NTHL1, MLLT10, CALR, DDX5, TPM4, MSN, BMP5, PML, BCR, EIF3E, STAT5B, ZRSR2, CDK4, PWWP2A, MUTYH, WIF1, TF, DCT, AFDN, LCK, HOOK3, IRS4, DEK, BCORL1, MYC, LSM14A, SRSF3, FAM47C, MN1, TNFAIP3, EPAS1, GNAQ, F2, CUX1, HIP1, OLIG2, MLLT3, PTPN6, POU5F1, STIL, ZNF331, KNSTRN, CNOT3, JUN, ETNK1, PICALM, RBM10, CLTCL1, ROS1, GPC3, IL7R
Column: 41525_2021_229_MOESM2_ESM.xlsx-Supplementary_Data_1j-Unnamed_6
Caption: Table **1**  Supplementary Data 1

Genes (782): HLA-A, PTEN, FLT4, ATM, PPM1D, DCTN1, TEC, PTCH1, LCK, SMO, PTPRC, DCD, SPOP, CDK6, NOTCH2, HEY1, DNM2, FANCG, CA2, RLF, GOLGA5, MUTYH, CDK1, RAN, CREB3L2, PMS1, VHL, JAZF1, CDX2, ZFHX3, CD28, TBL1X, ELK4, KDR, CD79A, WRN, NCOR2, POLD1, LZTR1, HNRNPA2B1, NFATC2, FLI1, CD2, AMT, MLF1, SETBP1, FANCE, CYP2C8, TFEB, UBR5, ANK1, KMT2C, ETV5, ALDH2, ARAF, GRM3, PSIP1, THRA, IL7R, FBLN2, NFE2L2, MT3, MLLT6, RUNX1T1, FCGR2B, RIN2, KMT2D, SRGAP3, TP53, LARP4, QKI, RBM10, POLE, FANCA, DAXX, FKBP9, DCT, F12, FSTL3, FGFR2, FBL, ZCCHC8, PPARG, TET2, BCL7A, BCL2L12, PMS2, SMARCB1, CHIC2, KLF4, MB, PLCG1, RNF43, TCL1A, DRG1, ROS1, USP8, NF1, MYCN, PRKAR1A, UBP1, H3-3A, SLC34A2, CD209, EZR, HNF1A, PTPN11, LIF, CACNA1D, FGFR3, AK3, AXIN2, REL, DNAJB1, NBN, GNA11, MYB, PF4, CSF3, PTPN6, TBL1XR1, STRN, CDK4, SFRP4, PRKACA, HLF, CCR7, CNTNAP2, SEPTIN9, CUL3, POLQ, BARD1, BRCA2, ERCC5, CREB1, SLC45A3, NFKBIE, CDC6, PRKCB, PDCD1LG2, ELF3, ZNF429, RET, DICER1, PRDM16, RSPO2, CLIP1, PIM1, SP9, SI, DNMT3A, TENT5C, ATIC, CRLF2, XPA, NUP214, CCNB1IP1, C5, MLLT1, PPFIBP1, HOXA1, CDH1, RANBP2, ASXL1, SS18L1, AIP, TCF7, FUS, PTPN13, IKZF1, HOXA9, TPM3, CNOT3, SDHAF2, PDGFRA, MALT1, NSD3, TRIM2, MYC, RALGDS, FAM131B, EIF1, HSP90AB1, JAK1, NTRK3, IL6ST, CDH10, EZH2, CDH11, RMI2, ZNF3, KIT, SSX4, SPECC1, IL6, ARID1B, CDKN2A, RGPD3, RCE1, ATP2B3, NFIB, SMC1A, TAL1, EPAS1, PTK6, POU2AF1, FANCC, ESR1, FIBP, RAD21, ZNRF3, TRIM33, RECQL, KRAS, KAT6A, CREBBP, AFF3, ARC, NTRK1, P2RY8, C6, FOXO4, RNF213, KAT7, RECQL4, PSD, MMUT, TCF12, MNX1, NRG1, NPM1, ABI1, DCC, ETV1, CIC, JAK3, LAT, PRPF4, CRTC1, HOXD13, FBXO11, CD27, MUC16, CTNND1, SEPTIN5, MAP2K4, TG, GATA2, COL2A1, CDK12, SMAD3, GK, SKI, MYH1, TF, CRNKL1, SGK1, MITF, MAPK1, FOXO1, TNN, MYH11, ARHGAP5, MUC1, MTCP1, TH, CSF3R, PAFAH1B2, MYO5A, IL7, STAT3, TSC2, KDM6A, GC, SUZ12, APOBEC3B, SPEN, PARG, EPS15, BIRC3, LPP, F3, SS18, CTNND2, AK1, EBF1, PTPRB, AR, NUTM2B, FAH, BCL2, DROSHA, PRF1, RAD51, TFPT, CUX1, FUBP1, BLM, VTI1A, ASXL2, CTNNB1, LMO2, BCL9L, BCL6, HR, EIF1AX, SETD2, DDX6, GRIN2A, KNL1, TRIM27, JAK2, KDM5C, OXR1, PAX7, ELL, AKT1, NOTCH1, GPHN, PPP2R1A, PDGFRB, OTC, ATRX, DDX3X, CBLB, CREB3L1, ZNF479, BUB1B, FLCN, PDGFB, WT1, BMPR1A, SIRPA, CDC7, TCF7L2, BCLAF1, RSPO3, NT5C, PBX1, PCM1, LSM14A, RAP1GDS1, SDHA, ZMYM3, DDX1, ID1, CBL, KDSR, BCL11B, NCOA1, HMGN2, TCP1, ECT2L, F7, CYSLTR2, SEPTIN6, MRTFA, SDHC, CS, TNC, PML, NCOA4, CDKN1B, RHOH, ZNF2, KLK2, XPO1, STAT5B, POU5F1, CSMD3, SND1, CD74, KMT2A, EPHA3, MED1, NCOA2, EXT2, FOXR1, CCNC, BRCA1, FLT3, TFG, LMNA, LCP1, ALK, FIP1L1, SDHB, PICALM, ACVR1, PTPRK, HIC2, BUB1, CD7, PBRM1, NAB2, KAT6B, EWSR1, ARHGAP26, ZNF331, FAM135B, ARNT, SMARCD1, PALB2, ISX, BCL3, KTN1, TRIP11, ELF4, C3, SMAD2, HMGA1, FAT3, CHD7, NCKIPSD, GPC3, TSC1, ZNF384, ERCC3, MYH9, MAX, FST, FGFR1, CREB3, BTK, APOB, BCR, EP300, FBXW7, BCL2L1, HOXC13, LIFR, PRCC, BCORL1, CBFA2T3, CARD11, LHFPL6, GATA1, MAL, XPC, F2, A1CF, BCL9, PIK3CA, MET, CHCHD7, THRAP3, ERG, ATP1A1, MEN1, COA1, RABEP1, RGS7, RAD51B, CA1, SRSF3, TLX1, ALB, ZBTB1, PRRX1, BIRC6, GMPS, GATA3, SRC, ERBB2, FANCD2, AK2, RNF2, PC, SDC4, TBP, SFPQ, MSN, MAP2, IRF4, FAT4, LYL1, RAF1, SMARCA4, LASP1, TLX3, CIITA, NDRG1, MTA1, CCDC6, RDM1, ERBB3, UTY, DUX4, AKAP9, NUTM2A, ECT2, NUP98, CR1, MECOM, MLH1, ARHGEF1, PDCD1, USP6, CRTC3, BRD4, NIN, CAMTA1, TP63, ID2, RPN1, HMGA2, ASPSCR1, SHTN1, TCF3, CCND3, HERPUD1, ETNK1, SF3B1, CTNNA2, STIL, SALL4, SSX1, ZBTB16, SF1, TNFAIP3, DDX5, RD3, RARA, TGFBR2, ETV6, MSH2, RCC2, BCL11A, CEP89, BRIP1, SH3GL1, WAS, AFDN, KEAP1, GNAQ, PIK3CB, U2AF1, HRAS, EGF, CEP43, MAML2, CDH17, SMAD4, CD79B, MSI2, ZNF19, RAC1, IDH1, IDH2, SDHD, TPR, GNAS, LRP1, ACVR2A, SET, FOXP1, MDM4, KL, DEK, AKT3, YWHAE, CCNE1, FHIT, POLG, ACSL3, ATR, ARHGEF12, DDB2, NSD1, FLNA, MUC4, RSF1, CXCR4, CSF1, NR4A3, MAP3K13, APC, NONO, KIAA1549, MB21D2, MDM2, GLI1, LMO1, TMEM127, DCAF12, TCEA1, TRIM3, ROBO2, EIF3E, NSD2, ABL2, TNF, CD274, PDE4DIP, PPP6C, MGA, C7, RB1, HSP90AA1, MAP2K2, ATF1, MSH6, F5, ABL1, CNTRL, FCRL4, SBDS, PIK3R1, PHOX2B, CLTC, CHD4, TET1, SMARCE1, TOP1, CBFB, IL21, LRIG3, CALR, EPHA7, MED12, CDKN1A, ZRSR2, RUNX1, COL1A1, CNBP, CP, MAP3K1, PWWP2A, IL2, ACSL6, VAV1, RPL5, EXT1, SH2B3, AFF1, KLF6, LSM1, COL3A1, MLLT3, CNBD1, DDX10, CANT1, FAS, PDE4D, TRIM24, CCNB1, PREX2, TBXT, NCOR1, EIF4A2, PLAG1, IKBKB, PAX3, WWP2, DDR2, CHEK2, ZEB1, FH, CDC73, PER1, IK, EGFR, ERC1, CHST11, NUMA1, WDCP, ARID2, SYK, STK11, TNFRSF14, FAT1, PTPN1, BRAF, CA4, STAT6, NF2, HIF1A, CARS1, CYLD, RNF4, EBP, FES, ZNF521, AFF4, MYOD1, AXIN1, PRDM2, FNBP1, BAP1, PABPC1, CASP8, TPM4, GOPC, TAT, STAG2, CCND2, PAX8, ITK, NBEA, AKT2, BCOR, TERT, MT2A, LEF1, LARP4B, TFE3, SUFU, S100A7, TAF15, MTOR, TAF1, TSHR, WNK2, CHST1, RHOA, CLTCL1, KCNJ5, TBX3, STAG1, WIF1, RP1, NACA, ERBB4, CER1, CCND1, PAX5, EED, FOXO3, TNK1, CSF1R, MPL, CBLC, PRDM1, ELN, HIP1, RHO, SP1, HOXA13, PHF6, MN1, PTPRT, ETV4, GAS7, IL21R, BRD3, MAP2K1, ARID1A, TK1, ERCC2, KIF5B, IST1, LRP1B, NT5C2, RPL22, NRAS, TRAF7, TRRAP, FGFR4, PDC, POT1, MLLT10, TFRC, CHD2, NFKB2, WWTR1, TMPRSS2, BMP5, NTHL1, NUTM1, KDM5A, PRPF40B, NFE2, TNFRSF17, CTCF, ERCC4, ID3, DGCR8, EML4, HOOK3, RPL10, KNSTRN, ITGAV
Column: 41525_2021_229_MOESM2_ESM.xlsx-Supplementary_Data_1j-Unnamed_9
Caption: Table **1**  Supplementary Data 1

Genes (583): MLF1, H3-3B, ZEB1, CHD4, EWSR1, ETV5, ABL2, SGK1, PDCD1LG2, PTPRT, FEN1, PCM1, GPHN, LSM14A, HOXC11, RARA, CDC73, NPM1, NF1, TPM4, TEC, LMNA, FEV, CNBP, SF1, CSF3R, TP53, POU5F1, CBL, NSD2, BCL9, CHD7, BCL2L12, TCF3, AXIN1, RCC2, KDM5C, MLLT1, PRDM1, BUB1B, CANT1, GOPC, ATP2B3, LHFPL6, CS, MLLT6, ALK, P2RY8, DEK, NBEA, EN1, MYH1, MAL, PAX5, PTK6, TFRC, FOXO1, IRF4, CDH1, CTNNB1, ETV1, STAT6, ZFHX3, PTPRK, RNF213, DICER1, SMARCB1, MED1, C6, DCD, CD7, HOOK3, TRIM2, ATRX, IL2, EPS15, PTPN6, ARHGAP26, RGPD3, KLF4, TCF12, HLF, PRRX1, EBF1, OMD, RCE1, RET, PTPRC, CA2, PCBP1, SKI, DAXX, ANK1, CD27, TBP, WT1, SS18, SRSF2, MN1, PIK3CA, NFE2L2, CACNA1D, TERT, SDHA, BCL9L, FGFR2, LPP, SMC1A, RIN2, FUBP1, A1CF, MLLT3, STRN, SMAD2, TF, TBL1X, RUNX1T1, ACKR3, MAP2, BCL2, SMARCD1, MECOM, ARNT, MITF, ITK, KNL1, CLTC, PRDM16, NT5C, CYSLTR2, CARS1, HOXA11, CCNB1IP1, NFKBIE, BRCA2, TNF, MAP2K2, STAG2, MYCN, FAT4, DDX5, MUC4, MUC16, LCP1, SH2B3, SDHB, COL3A1, EIF1AX, ARAF, FANCE, STAT5B, NOTCH2, HIC2, ERCC5, EPAS1, AK3, HEY1, SP8, PER1, KRAS, SRSF3, WWP2, ACVR1, PPFIBP1, CTNNA2, DCC, ARC, NCOR2, ID1, CNTNAP2, H3-3A, NCOA2, B2M, NCOA1, ERBB3, ERC1, BMPR1A, DNM2, MB21D2, TSC1, AFF3, ARID2, FAS, OXR1, ABL1, LSM1, MYH9, GPC3, KAT6A, TRIP11, STAT3, RBM15, XPO1, PAX3, PWWP2A, SEPTIN9, PPP2R1A, BCL11A, ESR1, SDHAF2, THRA, CSF1, TLX1, EPHA3, CREB1, TMPRSS2, ERG, ZCCHC8, JAK3, KLF6, ISX, HLA-A, PIM1, SET, RSF1, JAZF1, SMAD3, BARD1, STAG1, MYD88, CHIC2, SOX2, NUTM1, CYP2C8, TRIM24, SPOP, PREX2, CIITA, MT2A, SBDS, PBX1, ELN, CDC6, ERBB4, TET1, RHOH, PHOX2B, PARG, CCR7, IST1, CCND1, CLTCL1, MAF, ERBB2, EML4, PRKACA, DCAF12L2, ALB, RSPO2, TMEM127, SUFU, KDSR, RDM1, AKT2, FOXL2, EP300, CREB3L1, XPA, ETV6, HOXA13, AKT3, PABPC1, LIFR, KAT6B, NUTM2A, NFE2, BAP1, KLK2, TP63, NTRK3, SDC4, ARHGAP5, GAS7, FST, BTG1, PTPRB, RALGDS, FSTL3, CEP43, MLLT11, MAPK1, ELF4, CRTC1, NONO, NSD1, CTCF, CDH11, PMS2, AMT, NKX2-1, OTC, AK2, EGFR, MAX, EIF4A2, KDR, SEPTIN6, COA1, ELL, CCNC, IL7, FAM135B, FLT4, C7, CBLB, SLC34A2, PSIP1, SPEN, UBP1, TCF7L2, MGA, FOXA1, XPC, DNMT3A, TRIM33, MYCL, GATA3, TNFRSF17, OLIG2, DCT, ZNF429, ID2, FOXO3, MYC, PHF6, AFF1, HERPUD1, ARID1A, CDKN2A, SMAD4, CBFB, EBP, GK, AMER1, PLCG1, BRAF, RAN, IL6ST, FOXO4, ATF1, SMARCA4, CAMTA1, NR4A3, BCL7A, PDCD1, POT1, IRS4, TPM3, HMGA1, NFIB, KNSTRN, HOXA9, FGFR3, LARP4, KIT, ECT2, CSMD3, ACSL3, DDX1, HR, JUN, AR, CREB3L2, AXIN2, SRGAP3, BIRC6, HNRNPA2B1, AKAP9, ZNRF3, CD79B, MSN, FCRL4, TGFBR2, POLQ, ROS1, BCLAF1, RB1, ECT2L, FOXP1, RAP1GDS1, LMO1, CSF1R, BCL3, CARD11, FBL, POU2AF1, HIF1A, EXT1, RMI2, NUTM2B, EPHA7, FBXW7, RSPO3, MAP2K1, QKI, ARID1B, CHD2, ETNK1, IL21R, ROBO2, PRKAR1A, TAL2, EED, MAP3K13, MAFB, NF2, SMARCE1, RNF4, ERCC2, DGCR8, SI, PAX8, VTI1A, FAT1, MMUT, DNAJB1, TBXT, FCGR2B, CRNKL1, CCDC6, KAT7, GNAS, ITGAV, GATA2, CDK6, KTN1, HIP1, TPR, FANCC, UBR5, DDX10, SUZ12, EIF1, ASXL2, DROSHA, ACVR2A, HSP90AB1, SS18L1, LASP1, ASXL1, CCND2, FUS, TRIM3, TCEA1, HOXA1, ZNF331, SLC45A3, BRD3, RPL10, ZNF3, PTPN1, WRN, PTEN, MYO5A, CTNND2, FANCA, IKZF1, RGS7, PDE4D, RECQL4, CHST1, SHTN1, SFPQ, C3, WDCP, SP9, COL1A1, USP6, KDM5A, CD209, BCORL1, CD28, BTK, BMP5, TG, NUMA1, LRP1, ATP1A1, YWHAE, COL2A1, NRAS, PDGFRB, CDKN1B, BUB1, BCR, RNF2, DDX3X, ARHGEF12, FBLN2, RPN1, FANCF, TENT5C, ELF3, FIP1L1, MYB, FLI1, SFRP4, MSH6, CRTC3, NOTCH1, ZNF2, RANBP2, RHO, HMGN2, HMGA2, CBFA2T3, SRC, IL21, FNBP1, MLH1, ZBTB16, PIK3R1, APC, YOD1, GRM3, CXCR4, LMO2, CDH10, HOXD11, RAC1, ZNF384, TBX3, F7, LIF, EIF3E, CTNND1, PRDM2, PDGFB, PPP6C, TBL1XR1, DCAF12, LEF1, RAD21, EZR, FANCD2, CHST11, POLG, LRP1B, SOCS1, SP1, MDM2, IL7R, FAH, DRG1, MALT1, CDX2, AFF4, HOXD1, KMT2C, TK1, SDHC, CUL3, CUX1, BCL11B, TAL1, LARP4B, ABI1, FAM131B, PPARG, RUNX1, PLAG1, PDGFRA, CCR4, F3, C2, SND1, FLNA, THRAP3, PTCH1, HOXC13, CREBBP, GNAQ, TOP1, ID3, NAB2, F5, MET, MRTFA, FLT3, KMT2D, BCL2L1, CCND3, RNF43
Column: 41525_2021_229_MOESM2_ESM.xlsx-Supplementary_Data_1j-Unnamed_12
Caption: Table **1**  Supplementary Data 1

Genes (449): RP1, HSP90AB1, HLA-A, ETV6, CYP2C8, SDC4, BCL9, DDX10, ERC1, FAT3, ATR, ZNF479, CDH1, MUTYH, DCD, CA2, SF3B1, RPN1, TBL1X, KMT2A, CA4, CDH17, PRF1, HRAS, RHOH, NUTM2A, CALR, AK2, NONO, MYB, ARHGEF1, COA1, MDM4, TERT, SPECC1, WIF1, HERPUD1, ZNF3, NFKB2, CCNB1, PBRM1, CCND2, IL21, EPAS1, SOCS1, MYH1, CLIP1, ERBB2, CSMD3, MN1, GATA1, FAM131B, PCM1, FGFR2, C6, ID1, DGCR8, PPP2R1A, ELL, CYSLTR2, MAF, MYH11, HSP90AA1, CTNNA2, TRRAP, EIF3E, WWTR1, PCBP1, ZBTB16, NIN, NCOR1, PRDM1, NTRK3, ELF3, PRDM16, TRIM2, HOXD13, PBX1, BCOR, KIAA1549, NCOR2, TAF1, MNX1, ESR1, CR1, TNF, CREB1, CAMTA1, ZNF331, PHOX2B, CHD2, MPL, CP, LRP1B, CER1, AFF3, DEK, FBLN2, STAT3, HOXA13, DDR2, FAH, TFRC, FSTL3, SDHC, NFE2L2, PTPRT, SLC34A2, COL2A1, MED1, CNBD1, CDK6, FST, TCF3, ZBTB1, ERG, FAS, KCNJ5, SUZ12, PAX5, CBLC, TG, SP1, HOXA11, ZNF429, APC, EML4, KAT6B, ARNT, CD28, LZTR1, RD3, ARC, CDC7, IL21R, GATA2, IL2, PDCD1, BCL2, TCF12, TAL2, LARP4B, CEP89, EZR, SND1, ZNF19, CRTC1, PLCG1, SMAD4, AXIN2, HOXD11, AK3, PPP6C, MYCN, XPA, EXT2, PIK3CB, NSD1, STK11, AKT1, KLK2, HLF, NR4A3, PTPRK, KTN1, HR, ETV1, DUX4, MUC1, NCKIPSD, H3C2, FANCE, MSN, SRGAP3, GNA11, TAT, CEP43, CHEK2, RPL10, MECOM, CD209, SETD2, A1CF, NOTCH1, BCL7A, TP63, CSF1, ERCC4, CUX1, ACSL6, NUP98, MGA, NUTM2B, DDX1, ATP2B3, LIFR, DCAF12, ID2, AK1, FCRL4, STRN, FH, PTK6, SMARCA4, NOTCH2, UBP1, RAD21, PTPN6, CDK12, PRPF40B, APOBEC3B, TF, LARP4, DROSHA, CDC73, BCL6, CCND1, EIF4A2, BRCA1, ETV5, F7, LAT, BCORL1, KDM6A, C7, EGF, KDM5A, MSI2, STAG2, CDH11, ANK1, RGPD3, RALGDS, FUS, POLQ, POT1, CHST11, BCL11A, CLTCL1, NACA, FAM135B, H3-3B, MDM2, DNM2, PRCC, ITGAV, CIC, SMAD3, MAP3K1, SP9, NBEA, KDM5C, ZMYM3, THRAP3, ROBO2, KMT2C, DDX5, SEPTIN6, ARHGAP26, TNN, MAP2, RSPO2, RABEP1, CHD4, MB21D2, SGK1, LASP1, GOLGA5, GAS7, FLT4, DRG1, DCT, CD79B, FANCD2, NPM1, ATIC, ETNK1, MYO5A, SH2B3, CASP8, CSF3R, HIP1, SP8, AFDN, NF1, USP6, SMAD2, PTPRB, YWHAE, TH, POU5F1, CA1, SUFU, NTRK1, TNFRSF17, C3, BUB1, LSM14A, ABL1, EN1, NF2, PAX3, ATF1, CBFA2T3, NFIB, PAX7, PDE4D, FEV, NDRG1, ERCC2, PTPN13, AFF4, CEBPA, FGFR1, MLLT6, WT1, PML, MUC4, FAM47C, RIN2, ZCCHC8, ZNRF3, NCOA1, ALB, PC, FAT4, PPFIBP1, SFRP4, MAX, ALK, TPR, CBLB, LCP1, MITF, MLF1, SIRPA, OLIG2, NRG1, NFATC2, RGS7, NUTM1, LMNA, CRTC3, KRAS, WWP2, ERBB4, PRDM2, WNK2, HOXC11, AXIN1, FOXA1, FCGR2B, TCP1, MALT1, LMO1, TPM3, AKAP9, GATA3, SYK, SFPQ, VTI1A, RSPO3, RCC2, PDCD1LG2, PTPN1, PAFAH1B2, YOD1, HMGA2, LMO2, TEC, TFEB, IL6, PAX8, ISX, COL1A1, TPM4, AKT3, CDKN2A, DDX6, BRD4, SSX1, BCR, TENT5C, ERCC5, ACVR1, SP6, IL7R, GRIN2A, CHST1, TCL1A, FBL, IKZF1, CACNA1D, STIL, CNOT3, TAL1, DNMT3A, RUNX1, KL, RMI2, FLI1, APOB, FLCN, KLF6, CYLD, FOXO4, NUP214, PDGFB, OXR1, MUC16, TNFRSF14, PMS1, MAFB, TET2, RARA, CDKN1A, RDM1, ZNF384, LRP1, P2RY8, MAML2, NKX2-1, TRAF7, SHTN1, PTCH1, S100A7, CTNND2, GNAS, VAV1, FOXO1, RAD51B, NAB2, FAT1, KIT, FOXR1, EED, TMEM127, CD74, RAN, ACKR3, MB, CSF3, RANBP2, DCAF12L2, RET, SRC, PMS2, TAF15, ATP1A1
Column: 41525_2021_229_MOESM2_ESM.xlsx-Supplementary_Data_1j-Unnamed_15
Caption: Table **1**  Supplementary Data 1

Paper: PMC8361094 (part 10 of 21)
